Paper: PMC5779881
Source: Rummagene, which extracts columns of genes from supplementary tables. Genes are given as human symbols even where the study used another organism, and not in the table's order.

Column: mmr-16-06-7967.nxml--A_Blue_module_of_aggressive_group
Caption: GEO databases. HR and P-value from Cox regression analysis were calculated and presented in **Table IV**  Nine hub genes predictive of survival in patients with breast in the Cancer Genome Atlas databaseTMEM47GJC1ANXA3TWIST1C19orf33CXCL12SULF1DOK5DKK3
Genes (7): ANXA3, ART4, CXCL12, GIPC1, GJC1, TMEM47, TWIST1

Column: mmr-16-06-7967.nxml--Gene_symbol
Genes (9): ANXA3, C19orf33, CNPY2, CXCL12, DKK3, DOK5, GJC1, SULF1, TWIST1
